Paper: PMC10200887
Source: Rummagene, which extracts columns of genes from supplementary tables. Genes are given as human symbols even where the study used another organism, and not in the table's order.

Column: DataSheet_1.docx-5-Number
Caption: set (https://wiki.cancerimagingarchive.net/display/Public/NSCLC+Radiogenomics). The patients’ inclusion and exclusion criteria were summarized in Figure 1 and **Supplementary Material**  Click here for additional data file
Genes (10): ATP5PF, F10, F11, F12, F2, F3, F5, F7, F8, F9
